Paper: PMC3136360
Source: Rummagene, which extracts columns of genes from supplementary tables. Genes are given as human symbols even where the study used another organism, and not in the table's order.

Column: ECAM2011-307548.nxml--Symbol
Caption: many of them are known, directly or indirectly, to play roles in bone formation (**Table 1**)  Genes related to bone development are up regulated by DBTRASLGALS9/Gal-9SCYA8/CCL-8SCYA7/CCL-7SCYA2/CCL-2COL18α1MMP9COL10α1TGFβ2IGF1BMP1EGFITGα2MSX2COL7α1BMP6MSX1FGFR3COMPTGFβ1BMP8BMP7FGFR1MINPP1
Genes (13): IGF1 BMP1 MINPP1 EGF BMP8B MSX1 MMP9 BMP6 MSX2 COMP FGFR1 FGFR3 BMP7
